Paper: PMC8792494
Source: Rummagene, which extracts columns of genes from supplementary tables. Genes are given as human symbols even where the study used another organism, and not in the table's order.

Column: Supp_TableS1.docx-0-Gene
Caption: according to manufacturer's instructions (Qiagen, Hilden, Germany). Genotyping of 73 variants in 29 genes (**Supplementary Table S1**)  Supplemental data
Genes (26): EPHX1 CYP3A5 GLP1R OPRM1 COMT CYP4F2 SULT4A1 DRD2 VKORC1 ABCB1 CYP2B6 SLCO1B1 CYP3A4 CYP2C19 GGCX F5 APOE CYP2C9 CYP2C8 F2 PNPLA5 CYP1A1 MTHFR CALU CYP2D6 CYP1A2
